Paper: PMC13617740
Source: Rummagene, which extracts columns of genes from supplementary tables. Genes are given as human symbols even where the study used another organism, and not in the table's order.

Column: v1.xml-Table_2-Treatment
Genes (34): AMTN, CADPS2, CD1D, DDIT4, EGLN3, FAT3, GPC3, HHIPL1, IFIT1, IRF8, KRTDAP, LY6E, MYT1, NOSTRIN, OSTN, PDCD1, PGAP4, PID1, POU2AF1, RFLNA, RIC3, RNF223, S100A8, S100A9, SBSN, SLC14A1, SLC1A3, STC1, TGM3, TNNC1, TTC39A, WFDC2, ZDHHC14, ZNF23
